Paper: PMC6514195
Gene lists read by software from the paper's tables and supplementary files (Rummagene). Names were converted to human gene symbols, whatever the organism studied; row order is not kept.

Column: fphar-10-00441.nxml--Symbol
Caption: classical Th2 cytokines interleukin (IL)-4 and IL-5 drive M2 macrophage polarization in asthma pathogenesis (**Table 6**)  Upstream analysis of CON vs. the MOD groupCyclooxygenaseIL4IL21IL5Prostaglandin E2CSF1CSF2
Genes (59): LYVE1, MAGT1, PCBP2, MPZ, TNNT2, AK1, SAMM50, TSN, MFAP4, APOA1, GPD1, PLPP3, SAR1A, RPS23, MYH6, GOT1, FIS1, EIF4B, CHIA, ISYNA1, CYP1A1, BANF1, HADH, PYGM, HLA-A, S100A1, SRL, S100A4, TXNDC17, MYOM2, ATP5MK, PHB2, PFKM, MYBPC3, YWHAH, H2AZ1, MYL4, ACTB, FABP4, CA3, GRPEL1, APOA4, GBP2, NDUFS7, NDUFA9, NDUFA1, CRYAB, MIF, MYL11, CKM, FTL, PICALM, RPL38, MAT2B, ATP5PB, MYL7, SET, ARG1, ACTN2

Column: fphar-10-00441.nxml--Upstream_regulator
Genes (5): CSF2, IL5, IL4, CSF1, IL21
